Gene lists read by software from the paper's tables and supplementary files (Rummagene). Names were converted to human gene symbols, whatever the organism studied; row order is not kept.

Genes (22): B2M, CIITA, HLA-A, HLA-B, HLA-C, HLA-DMA, HLA-DMB, HLA-DOA, HLA-DOB, HLA-DPA1, HLA-DPB1, HLA-DQA1, HLA-DQA2, HLA-DQB1, HLA-DQB2, HLA-DRA, HLA-DRB1, HLA-DRB5, HLA-E, NLRC5, TAP1, TAP2
Column: jitc-2022-005119supp004.xlsx-Supplemental_Table_7-Supplemental_Table_7_Antigen_Presentation_Gene_Sets

Genes (8): B2M, HLA-A, HLA-B, HLA-C, HLA-E, NLRC5, TAP1, TAP2
Column: jitc-2022-005119supp004.xlsx-Supplemental_Table_7-Unnamed_1

Genes (14): CIITA, HLA-DMA, HLA-DMB, HLA-DOA, HLA-DOB, HLA-DPA1, HLA-DPB1, HLA-DQA1, HLA-DQA2, HLA-DQB1, HLA-DQB2, HLA-DRA, HLA-DRB1, HLA-DRB5
Column: jitc-2022-005119supp004.xlsx-Supplemental_Table_7-Unnamed_2

Paper: PMC9577940
